Source: Rummagene, which extracts columns of genes from supplementary tables. Genes are given as human symbols even where the study used another organism, and not in the table's order.

Genes (237): ACADM, ACOX1, ACP1, ACP5, ACRV1, ADAM22, ADIPOQ, AFP, AMPD3, ANGPT2, ANGPTL4, AOC1, APOE, ARF6, ARSA, ART3, ATF2, AXL, BAMBI, BCAN, BCAT2, BCL2L15, BCL7A, BLMH, BMAL1, BSG, BTLA, BTN2A1, CA12, CA8, CABP2, CACNA1H, CALCA, CAMKK1, CASP1, CBLN4, CCDC28A, CCL8, CCNE1, CD72, CD82, CD99, CDA, CDH15, CDKN2D, CDON, CEACAM16, CEACAM20, CFD, CFHR4, CGB3, CHEK2, CHGA, CLEC12A, CLEC4C, CNTF, CNTN1, CNTN2, COL24A1, COL28A1, COL3A1, COPB2, COPE, CR1, CSF2RA, CSF3, CST5, CTHRC1, CTRL, CXCL1, DCBLD2, DCTN2, DDX1, DEFB103A, DFFA, DIPK1C, DNAJB1, DPP10, DPP6, DSG2, DTX2, EBI3, ECE1, ENPP6, ENTPD5, ENTR1, EPHA4, EPHB6, EPO, ERBB2, ERVV-1, ESR1, EVI2B, F12, FABP1, FABP2, FARSA, FCN1, FCRL3, FDX1, FEN1, FGF16, FGF2, FGF23, FGF3, FGFBP2, FGFR2, FHIT, FLRT2, FOLH1, FZD8, GAD1, GAD2, GAS2, GFRA2, GIPR, GNAS, GNE, GNLY, GP2, GPNMB, GUCY2C, GZMH, HEPH, HGFAC, HLA-DRA, HS6ST2, HSD11B1, HYAL1, ICAM5, IDS, IGFBP1, IGLON5, IGSF3, IL12RB2, IL21R, IL31RA, IL33, IL36G, IL5, ING1, ITIH5, KCNH2, KCTD5, KDM3A, KIAA1549, KIR3DL2, KLK6, KLK8, KYAT1, LIFR, LMNB1, LMOD2, LRRN1, LSM1, LSP1, LYSMD3, MANEAL, MAP1LC3B2, MAPRE3, MEP1B, MICB, MKI67, MMP10, MNDA, MOG, MYL11, MZT1, NCAM2, NCR3LG1, NFYA, NHLRC3, NMNAT1, NPDC1, NPHS1, NPTXR, NRP1, NTRK2, OCLN, ODAM, OFD1, ORM1, PCDH7, PCSK9, PDZK1, PEPD, PGLYRP4, PGR, PIK3IP1, PON2, PPT1, PRDX1, PRUNE2, PSG1, PTH1R, PTPRN2, PTPRR, PTTG1, RAB39B, RAB44, RASSF2, REG1A, REG1B, RELT, RICTOR, RIGI, ROBO4, RPA2, RTBDN, SEZ6L, SEZ6L2, SHMT1, SIGLEC9, SLIT2, SLITRK2, SPINK6, SPRY2, ST3GAL1, SUOX, TEK, TGFBR1, THSD1, TIMP4, TLR4, TMPRSS11B, TMPRSS15, TNFRSF13C, TPMT, TSLP, ULBP2, UNC5D, VGF, VWF, WAS, WFDC1, WFDC12, ZNF174
Column: medi-104-e44742-s001.xlsx-Sheet3-Supplemental_Table_3_Mendelian_Randomization_analysis_on_the_causal_effect_between_GLP1R_agonists_and_plasma_proteins

Genes (52): ACADM, ADIPOQ, ANGPTL4, APOE, ATF2, BAMBI, BTN2A1, CA12, CABP2, CCDC28A, CEACAM16, CEACAM20, CHGA, CLEC12A, CNTN2, CST5, DPP10, DPP6, DTX2, ENPP6, ENTR1, F12, FGF2, FOLH1, GNAS, GZMH, HYAL1, ICAM5, IL12RB2, KCNH2, MICB, MNDA, MOG, NCAM2, NHLRC3, NMNAT1, NPHS1, NRP1, OCLN, PIK3IP1, REG1A, REG1B, RIGI, RTBDN, SEZ6L2, SIGLEC9, SPRY2, TEK, TIMP4, TLR4, TMPRSS15, TPMT
Column: medi-104-e44742-s001.xlsx-Sheet4-Supplemental_Table_4_Mendelian_Randomization_analysis_on_the_causal_effect_between_GLP1R_agonists-driven_proteins_on_CTIN

Paper: PMC12459490
